Source: Rummagene, which extracts columns of genes from supplementary tables. Genes are given as human symbols even where the study used another organism, and not in the table's order.

Genes (10): CALCA CCL2 CXCL10 CXCL9 IL10 IL13 IL15 IL6 LIF VEGFA
Column: jcm-09-00008.nxml--Abbreviation; jcm-09-00008.nxml--PS
Caption: results in terms of observed trends in all tested biomarkers changes are presented in **Table 5**  The trend in changes of selected cytokines and chemokines determined after bacteriochlorin-based PDT. The analysis was performed using Luminex multiplexing assay in the serum of individual mice before and after PDT (N = 6–7)CytokineIL-6IL-10IL-13IL-15KCMIP-2LIXLIFMCP-1MIP-1αMIP-1βIP-10MIGGM-CSFVEGFTNFα

Paper: PMC7019385
